Source: Rummagene, which extracts columns of genes from supplementary tables. Genes are given as human symbols even where the study used another organism, and not in the table's order.

Genes (19): CMAS, CTBS, CYB5R1, CYB5R3, FGG, GATA3, GNE, HEXB, HK1, HK2, MTMR2, MTMR6, NAGK, NANS, PLAT, PLAU, SERPINB2, SERPINE1, UAP1
Column: pone.0088557.pdf-1-GSEA_ENRICHED_PATHWAYS

Genes (20): ACTA1, ACTN1, BCAR1, CAPN1, CAPNS1, CAV1, FYN, IL6, IL6ST, JAK1, JAK2, MAP2K2, MAPK3, PXN, RAP1A, ROCK1, SHC1, STAT3, VCL, ZYX
Column: pone.0088557.pdf-1-Unnamed_5

Paper: PMC3925108
